Gene lists read by software from the paper's tables and supplementary files (Rummagene). Names were converted to human gene symbols, whatever the organism studied; row order is not kept.

Genes (32): PTEN, RB1, ERBB3, MSH3, MTOR, MET, SMARCA4, KRAS, EGFR, STK11, SMAD2, TP53, NTRK1, SMAD3, SOX9, MSH6, CTNNB1, POLE, TSC2, GNAS, PMS2, PIK3CA, NRAS, MLH1, APC, PIK3R1, MYC, FBXW7, SMAD4, BRAF, NOTCH1, ARID1A
Column: CTM2-12-e1015-s002.xlsx-Supplementary_Table_S4-Unnamed_2
Caption: 40 patients received curative‐intent surgery, somatic mutation was positive in 47.5% (19/40) patients (Tables **S4**)  Supporting Information  Click here for additional data file

Paper: PMC9473485
